Paper: PMC13575156 (part 16 of 18)
Source: Rummagene, which extracts columns of genes from supplementary tables. Genes are given as human symbols even where the study used another organism, and not in the table's order.

Column: 42003_2026_10802_MOESM9_ESM.xlsx-tsISVZ_e28vse37_results-Unnamed_11
Genes (1219): TBC1D30, P2RY1, ZNF677, ARPP21, SGCD, MMP24, NEU1, UNC13C, PHYHIP, CDS1, CLIC5, HID1, MLH3, MAP4, FRY, LMTK3, ANK3, MATN3, SEMA3F, KCTD21, CLEC16A, AQP4, BEGAIN, ADAMTS3, OMG, MAPK8, CLIP2, PTPRT, CYP46A1, SNTG1, FGF1, ADARB1, ZNF699, SYT4, BSN, FOSL2, ZNF597, RAPGEF5, SOX8, SCN2B, NTF3, FGF18, ANK1, SAXO2, PIK3CD, CKMT1A, BAIAP3, LRIF1, TRIM71, CACNG8, RTN1, CD28, GLA, TGFBR3, USP20, WDR17, ETNK2, GALNT9, DGKQ, PTPN4, LMF1, TADA2A, LRIG2, PDE10A, MYT1L, DYNC1I1, FGD3, CAMKV, EHD2, FIBCD1, GRIA1, RASGEF1A, CHRNB2, RASL10B, AFAP1, NDP, RAB3A, BCAS1, GBA2, CHRNE, CCDC116, NRXN1, GALNT14, DISP3, SCAMP5, DOCK9, GABBR1, KLHL17, TEAD4, SERP2, CHGB, SEMA3E, CRAT, FAM78B, FRMD4A, OPRM1, OPRK1, DHRS3, MCF2L, SVOP, ZC3H3, CACNG3, ARHGAP24, TLCD3B, BCAN, TMEM278, ZNF174, FGF12, TPBGL, LIMS2, PRICKLE2, FRAS1, GDA, GPR37, GUCY1B1, GABRB2, SPP1, PLPPR3, SPARCL1, HS6ST3, ZNF786, PCDH10, NMNAT2, TESC, SLC1A6, MTSS1, ABCA5, TNKS, FCRL6, LAPTM4A, BHLHE22, HTR1A, ELFN1, ODAD3, SPTB, MPP3, RBM24, ZBTB20, VOPP1, NAALADL1, UNC79, CLDN11, NAV3, NECAB1, CATSPERG, MYO9A, NRSN1, GPR132, FKBP1B, GNG7, MBD5, BICRAL, BTBD8, ERC1, ARHGAP23, CCDC191, VWC2, PLEKHH3, MFAP3L, PITPNM3, KLHL13, ADCY8, EEF1AKMT4, CPEB3, NALF1, NDRG2, WDR38, FLYWCH2, BAHCC1, TRAPPC3L, SERPINA1, FAM241B, CAMSAP1, TMEM132A, SLC4A3, DOK4, SERF2, CNKSR3, GAP43, ALOX15, GPR146, ADCY5, LY6H, RASSF5, CREBRF, HTATIP2, PALMD, LRFN1, POLR1D, TRPV2, KIAA0408, SOX10, CHD5, F8A1, ARFGEF3, PROKR2, KLF11, ERCC3, EDARADD, FAM163B, HSPA9, VSTM2A, PCLO, KDF1, TNFSF10, PCSK1, CXCL14, NHSL1, ACAP3, KDM4B, VSTM2B, CCKBR, PRICKLE1, CTSC, TTLL3, SBF1, PLXNA1, EEF1B2, ICAM2, CCDC85A, CA11, ADRA1A, CNNM1, SERTM1, YPEL4, TOMM40, MEF2C, PCDH11X, ZYG11B, TUBB4A, BASP1, NFKBIL1, NKX2-2, MAP4K4, ZDHHC14, STUM, EVI5L, SLC25A23, TIMD4, CAPRIN2, MEIS3, JAK2, FOXP2, MYORG, CHRNB1, SCNN1A, GLRX, CACNB4, CHRNA7, SCG3, RHOV, VSNL1, RPS14, KDM5B, SLCO1A2, NTM, GRIA4, UNC13A, IKZF1, PFKFB4, DUSP7, ADORA3, AKAP6, EHD3, SFT2D2, FRMPD1, GPC2, CLCN4, CASKIN1, PLPPR4, GLCE, GOT1, KCND2, EDIL3, JPH3, TSC22D3, SLC12A5, SLC9A9, TUBB3, GALNT17, KIF13B, PREPL, MUSK, HECTD4, ADGRB1, PPP1R3E, ZNF274, EGFR, DISP2, RIT2, NPAS2, RAB3B, CCDC62, CNTN1, RNF227, SYN1, SLC8A1, SLITRK3, ZNF566, DSCAM, RAB3D, CHRNA3, CLGN, NOTUM, REEP2, CACNA2D2, GPR26, CZIB, ELMOD3, MPND, CFAP61, ALKBH8, ARRDC3, PPP1R10, AAK1, GLT1D1, CAPN5, TBKBP1, XKR4, NHERF2, CPLX2, TENM1, FBXO41, GOLGA7B, PFKFB1, RGCC, ADRA2C, LHFPL5, ABHD3, PLCXD3, FAT2, HK1, HCN2, ELMO1, AMN1, DLG2, RNF152, GGA3, SLC49A4, RIC3, KIDINS220, FGF11, TRPC4AP, ZBTB42, TLE2, NALF2, EN2, MSRA, MAPT, SLC16A14, CASTOR1, KLC1, LRRC3, MVB12B, GRIA2, APP, CALM1, PPP2R5A, MRAP2, TCAF1, HTRA1, MGAT5B, FBXL4, PHYHD1, SEC16A, NYAP1, TMEM198, TNNT1, SLC45A1, CSPG5, GABRA1, ULK1, GNAL, KIZ, PPP3CA, RNFT2, CACNA1B, DGAT1, POLRMT, SHB, PRXL2B, GPR155, PPP1R1B, ARFGAP1, CCDC187, MTUS2, TICAM2, RTL6, ADGRL3, CLIP4, CNRIP1, LRATD1, TMEM200A, PDE9A, ZNF346, PSD, CSDC2, SLC26A11, SLC6A11, DMXL2, DBNDD1, ACOT7, THBS4, PTCHD1, RAPGEF1, GUCA2B, ITGA3, ATXN7L2, WNT9A, TRMT9B, PDK4, VPS4B, DCTN1, GRIP2, AMIGO2, RIMBP3, CCDC166, CCDC71L, SGSM1, CRABP1, MN1, KCNS3, SPHKAP, KCTD13, GABRA3, MAP3K7CL, ZNF70, RGS14, AKAP11, SLC14A1, SH2B2, CNTN5, SEZ6L2, FXYD1, SSC5D, TBC1D16, SNPH, ROBO1, ATP9A, MANEAL, NCDN, SNAP91, LRP1, SH2D6, ENDOD1, AMER3, ADCY1, ADAMTS10, LRFN2, ZMYND8, TMC4, NETO1, DNAH1, HERC1, CD248, SLC6A2, PCDHB14, SYT13, SV2A, DUOX1, STXBP1, PPP6R1, CACNG2, SNCA, CA3, ARL6IP5, KCNJ11, RASAL1, PPP1R15A, SYT1, ACER2, ZAP70, GALNT18, LRTM3, NUDT13, HECTD2, APOD, PREP, KIAA1549, PLPPR5, RIMS2, NEURL1, LTBP2, CYP4X1, SH3GL3, ANXA3, PICK1, PDIA2, TAB3, FMNL2, CAMK4, ADRA2A, ICA1, STAG3, CACNA1A, DRAXIN, VCAM1, CACNA1E, GABRB3, SLC27A1, LRFN3, CHODL, TEX22, MAL, RGS7BP, MAPRE3, FBLL1, DIPK1C, SERPINE2, LENG8, GIPR, CORO2B, PSD2, LRFN5, MICAL3, PIGL, IGF1, SLC25A26, GPR88, INPP4A, KCTD18, TAFA2, GRID2, SPON1, FUNDC2, KCNV1, LAMA2, EIF3K, TCP11L2, ELFN2, KNDC1, TAGLN, ARHGAP8, ATP13A2, BRSK1, BCAM, RARG, NEUROD2, METTL14, KCTD8, CARMIL1, PTPRO, TNR, NDST3, SEMA4A, DNAJC6, ELANE, CYTH2, SDCCAG8, D2HGDH, RAB3C, PEX1, PDE2A, KCNQ2, CAP2, CBFA2T3, ABHD2, ZFYVE27, RWDD3, KCNAB2, DLGAP1, SHANK3, MARCHF11, HTR5A, TSPAN7, ETHE1, BAALC, NRP1, NPAS1, RAB11FIP4, ARRB1, SPNS2, PPFIA3, CACNA2D3, PHF24, FRMD4B, STX1B, SULT4A1, GDAP1L1, HMGCLL1, SYP, PLEKHA5, SERINC3, TET2, SPOCK3, PNPLA6, GNPTAB, DNM3, IRX6, NDRG1, TMEM54, SLC6A1, EEF1A2, PCDH8, ATP6V0A1, TM4SF1, KLHL29, CST3, ADGRL1, CELF3, FFAR4, CLDN5, TOM1L2, NEDD4L, LRRTM1, LRRC7, SLC29A2, NEGR1, PTPN5, RNF215, FBXL2, ZNF804A, CCDC124, ATP8B1, SDK2, L1CAM, EPG5, MEGF8, FOS, VAV3, SLC4A11, KSR1, NR3C1, DTX1, CRMP1, FSTL4, ABHD11, USP35, SLC7A3, NR3C2, CRYM, RHOB, SMARCA2, ACTL6B, CAMSAP3, ANKRD63, NEU3, AZIN2, KCNC1, KCNJ3, CLASP2, DNAJB2, MTUS1, ZFYVE19, KCNJ12, PANX3, ATP1B1, CACNA1I, USP22, FAM110A, PALM3, SCRT1, TPPP, ARHGEF11, PAK5, ARHGEF17, OLIG2, IRGC, KIFC2, KCNA2, GRAMD1A, HARBI1, PLCH2, SORCS3, EPCAM, ZBTB4, MEGF11, SLC44A5, SCN2A, ZNF318, SRRM3, DACT3, COL14A1, SYT7, NBEA, PPFIA2, MAPK8IP3, IL1B, MISP3, OLFM1, HCN1, CDK2AP2, UNC5D, CALN1, XPR1, FBLIM1, TRPM3, GPNMB, CD82, FRMPD2, SPRN, LPIN1, PIK3R1, NKAIN1, ASIC4, PCDHA1, TMEM196, FHIP1B, MOK, SLC39A12, PLCD1, SBK1, GPSM1, SPTBN1, AP5S1, KHDRBS2, SCN3A, FHDC1, MARK4, POLR3A, XKR7, EBF1, PEX16, NTS, PDE7B, CLU, LUM, SS18L1, AFF3, ST8SIA2, ANKRA2, ZFHX2, CEP170B, SYT16, AHSG, SLC7A14, SCN9A, PARP6, VAMP2, HLA-DQA2, ARHGAP20, SPIN2A, TNK1, MAP3K9, CHRM1, PRKAR1B, AARS2, TPT1, PRLR, B3GALT2, SRCIN1, CUX2, NALCN, DUSP26, TLN2, CTNNA2, CADM3, ELOVL3, FBXL16, SLC1A1, PRKCG, EPN2, DOCK4, ANKRD13B, RBFOX3, ASGR1, PPFIA4, OCIAD2, PCSK2, KCNH4, POU3F1, SYNC, TRPC7, SASH1, KCNK1, PAK6, DRD2, TXNRD1, DNAL4, GPR149, FNDC5, CERS1, SHROOM2, ABLIM1, GABBR2, ACOX2, ZDHHC22, CD83, NSG2, GNAZ, HIVEP2, DPYSL5, PAX5, LEPROT, MAP2, RNF213, CPLX1, CDK5RAP1, GRIN3A, CLSTN2, PLXNA3, LRRC73, FAM13A, FPR2, PTPRD, UBASH3B, GPR52, RUSC2, LMO7, SLIT2, ADAMTSL1, THRB, OLIG1, PARP8, NAT16, CSMD3, ZNF41, CEP131, TRIM36, NATD1, ATXN1, SYNGR3, GAB2, HAS2, PI4KA, FNBP1, KIF21B, MSX1, HPD, HIGD1B, C1QL2, GFRA3, TMEM59L, TM6SF1, SLC9A3, TAC1, APC2, GPR12, TMEM63B, NR5A1, KIF3C, MARCHF4, MLLT3, FAM171B, PRKCZ, AKAP9, RGS7, NTNG2, TTLL13, RPH3AL, PCDHGA4, TENM2, GRM7, ISLR2, FAM110B, SEMA3C, POU3F2, PRR5, CCK, USP30, NXPH2, CTIF, SLC68A1, PLXND1, SMARCAL1, NPTX1, ALG8, SLC25A4, DST, RBFOX2, GCNT4, PHACTR3, SATB2, DSCAML1, ZCCHC24, TMEM44, SYNE1, CAV2, SYNGR1, ALDH1B1, ADAP1, TUB, CABP1, ITGA6, GIPC2, ZNF114, BRS3, SLC19A3, TMEM240, CACNG4, CXCL12, ANK2, SYT2, SEMA7A, NT5E, SORL1, LYRM1, MCF2L2, SMAP2, ADNP, IMPDH1, ZNF704, CAPN1, SLC35D3, PLA1A, PGM2L1, RUNDC3A, KCNA6, NDRG4, CMIP, GRIP1, SHFL, MSANTD1, KIAA0930, NEFM, CLRN1, NKAIN2, NR4A3, JAKMIP3, HELB, TRPM4, SLC35F3, CDHR1, ID2, COL19A1, RHOT2, DLGAP4, LUZP2, MFSD6, SSBP2, ST6GAL2, CX3CR1, AGAP2, ITGB5, PFKP, KCNH8, DIRAS2, PPP2R5B, PPP2R2C, LRRC4C, LYRM9, CSMD1, PPIP5K1, DUSP8, ZSCAN2, SOBP, SERPINB1, LHFPL4, HCN3, FGF22, SCRG1, KCNH5, NEO1, STMN4, SCG2, ABTB1, B4GALNT1, HCN4, LGI1, TMEM38A, PRRT1, EFNA3, GVQW3, CACTIN, ABCC8, RAI2, B3GALT1, YDJC, CRTC1, RARB, RBFOX1, SPTAN1, TMBIM1, APBA2, FNBP1L, IGSF3, ANKDD1A, GABRG2, EFHC1, PRSS12, GSE1, SSTR2, MYCL, FNIP2, GLRA2, SHISAL1, GON4L, CDK5R1, NRSN2, STK11IP, PLCG1, HIVEP3, CIPC, SLC4A4, TRAM1L1, IQSEC1, THEMIS2, ANO3, SYNPO2, MCTP1, KCNK3, ZNF641, MYO18A, FBN3, ARRDC1, LGMN, SCN3B, DNAJC16, TESPA1, CAMK1D, NRXN2, APBA1, RIOK1, RPL26, IP6K2, CDK5, OPCML, ADAM11, HDAC7, RIMS4, BMERB1, CHGA, CDH18, SMIM29, MAFK, SPTBN2, KCNMA1, TDRKH, CD53, PTPRN, PEX5L, POU2F2, NIBAN1, DRD1, IRGQ, GRAMD1B, KY, NKIRAS1, CNNM2, TSPYL5, DACT1, NPAS4, LMO3, TMEM51, KIF1A, PLCB1, KSR2, MAP3K13, PLA2G6, NGEF, FAH, RIPOR1, FAM168A, CRTAC1, ZNF713, ZDHHC24, CARMIL2, GRM5, ST8SIA3, PLXNA4, SPOCK2, INSYN1, RUFY3, GSDMA, KCNMB2, TIAM2, PRR7, STMN2, PCP4, KCNT1, PTPN23, NPTXR, EPHA8, MAST2, NSMF, STXBP5L, LRSAM1, VGF, CR1, BTD, CNDP2, HR, FCHO1, C1QTNF3, ABLIM3, AGAP1, TIPE3, NAPB, GRID1, TMEM130, RBP4, AK1, PRRC2B, PDZRN4, SRGN, PTPRB, CALB1, GPCPD1, SLC23A2, ADCY9, MED13L, UNC5A, FADS6, PCDHB16, DCAF4, NPM3, JUP, ZNF25, M1AP, SYNGAP1, RUNDC3B, COL26A1, SDR42E1, ADGRA1, NT5C1A, REV3L, RTN4RL1, RASGEF1B, SNAP25, ERC2, NPNT, TRNP1, TRIM67, VSTM2L, CACNB3, VWCE, MYH14, ZC4H2, EGR3, CNIH2, UQCC4, COLEC12, GPR6, RXRG, SLC36A1, ANO8, THEM6, PTPRE, GABRA5, THNSL1, GPR153, AKAP5, NLRP1, MAFB, SHISA6, BMP7, GUCY1A1, ZFAND1, RNF170, KIAA1549L, RAMP1, BEX5, TMEM177, MME, CACNA1H, NUMA1, BLOC1S3, RPS6KA2, CLSTN3, MRTFB, MAP3K21, FRS3, TNFAIP2, PRMT8, INSYN2B, LGI2, PIK3C2B, WDR47, TULP4, SH3BP2, SIN3B, CAMK2B, TRIM46, HTR6, STOML1, NCS1, BRINP1, LYST, LINGO1, KLHL36, NREP, CACNA1C, GRM3, TRIL, RGS8, CLMP, KCNC3, NUDT3, SLA, SEPTIN14, CD200, KALRN, ATAT1, RTN2, TYROBP, RETREG1, SPIRE2, PITPNC1, TFF3, KIF5A, SCG5, OLFM3, HS3ST4, NELL2, PKD1, PDGFRA, TMEM100, AFF2, AP1G2, ZNF670, CCDC157, DLK2, ADAM19, LRP1B, PCDH1, CYS1, PDZD4, SH3BP4, DUSP15, FRMPD4, GPM6A, CYTH1, HRH1, EPB41L1, NCAM1, LRRTM4, ATP8A1, TNFRSF21, EXPH5

Column: 42003_2026_10802_MOESM9_ESM.xlsx-tsISVZ_e37vse42_results-Unnamed_1
Genes (755): RPIA, PAPPA, RO60, KCNG1, CZIB, RRP9, DCAF7, PJA1, NMNAT1, NOP58, RCC1, MIS18A, HNRNPR, IGFBP2, CELSR1, DMRTA1, NBAS, INIP, COA1, LSM5, TAF7, HSPA5, RPL28, TAF12, SNRNP27, SLC61A1, WDR48, TRPC6, CDCA8, PPT1, DNAJB11, CLP1, PSMB4, RPS21, CTDP1, ZNF771, SIVA1, ALG8, ANKRD13A, CEBPZOS, P4HA3, SKP2, MZT2B, FARSB, LRIF1, NPB, MSTN, DPH7, MOB4, PPP1R10, COMMD1, TRMT2A, TAF1B, BUB3, MCTS1, HSPE1, THAP9, EIF3C, DNAAF10, MRPL23, CPSF3, SPHKAP, HSPA14, CHORDC1, PTMS, OST4, NEUROD6, CHCHD2, MTREX, TSPAN4, CRNKL1, RELN, FANCM, NAPEPLD, IDNK, UQCR10, CHAF1A, EPHA3, PIH1D1, EIF3D, HMGA2, CHCHD3, VMA21, RBX1, SFR1, INTS14, MRPS30, CCDC32, ZCCHC7, HNRNPAB, OXLD1, SUPT7L, NDUFA11, RASGEF1B, ZNF804B, EXOSC3, CTH, NIFK, CABP7, ZBTB35, DEPDC1, SOX21, DDX21, SNRNP25, PBK, ETAA1, UTP15, CDC37, AIP, PRDX4, CENPV, URB2, KRTCAP2, SSTR2, WDR36, ABT1, CHST8, ASCC1, FKBP4, IPO5, MRPL48, RHBDL3, UPF2, RSL1D1, PSMD7, FZD3, NFYA, IWS1, FHOD3, STK38L, NOL10, CDT1, LRRC14, NHLH1, LRR1, MRPS23, EIF4E, PPID, CNTNAP2, NRN1, FOXK2, NOC3L, CDC45, SLC39A3, RPL13, RUVBL1, EOMES, COPB2, COL5A2, PSMB6, HSPA4, BORA, LIPG, CEBPG, IGF2BP3, COX5B, WDR46, TRMO, EXOSC6, XTBD1, THAP7, RECQL, PPP2R5E, CAB39, CDO1, NES, MEGF6, SATB2, PTGES3, PDCL3, KATNBL1, GAS1, BLOC1S3, FAM89A, CILP, MEA1, MBD3, NR2F6, APLNR, ACLY, EPHA7, MTHFD2, SEC23IP, ZBTB12, HNRNPM, MCM6, TPGS1, MSH2, SLC35B4, TPBG, GNAI3, MRPL14, UQCC2, MRPS28, SHISA2, IGF2BP1, ANP32E, BUB1, ADRM1, QPCTL, HSPD1, BMS1, ACAT2, WAPL, TMEM209, EEF1B2, ERCC3, NHP2, TRIM68, CDK1, PSMA2, PCDH12, NDUFB7, TAF5L, KLHL25, NUP107, SNRPA1, GADD45GIP1, SMG5, CLPP, NANP, RPL7A, OXA1L, ZNF703, ARHGAP11A, UQCRFS1, DYM, SGO2, KARS1, OSTM1, WDR82, CENPI, MIEN1, ISLR2, ASB8, LY6E, POLR2E, TRMT112, NEUROD1, INTS13, MRPL11, EYA1, COX4I1, EZR, HMGA1, DDX18, LAPTM4A, ELFN1, RPL35A, RAN, TAGLN3, MRPL13, FAT4, CCT6A, YARS2, SDF2, PARPBP, KHDRBS3, BRCA2, ALKBH7, MLLT3, ITPRID1, ATP5PF, NIP7, FSD1, KIF18A, SPR, TEAD2, TWF1, EXOC4, RMI2, POLD3, NMD3, SELENOS, MTERF3, FGF13, RPL10, ACOT7, MICOS13, DDX47, TEK, RPL21, PAM, SRP14, PACC1, PTPRN2, LRTM3, ZBTB47, MARCKSL1, NOA1, GEMIN4, VAT1, FAM53B, BCHE, PRTFDC1, HSPH1, SMS, HS3ST4, ATIC, PPA1, FAM76A, TIMELESS, COMMD9, SLC40A1, RRAGC, DTL, BST2, CDK4, ZMPSTE24, LEO1, LDAH, RUVBL2, TAC1, MRPL19, NUP205, MRPL45, ESCO2, DOHH, IGFBP7, TYMS, ELL2, SNRPD3, ETF1, MPPED1, TLE5, POT1, RPA2, ZC2HC1B, ATF7IP, EIF2B2, ADRA1B, SRSF9, HPS6, KPNA6, IGFBPL1, VTI1B, ALAS2, MPV17L2, HCCS, NOCT, POMC, SKIDA1, CD34, SMARCAL1, HELLS, IPO11, AHCY, TTC12, TMED3, GAB2, LARS1, NTNG2, INTS7, CCND1, EIF3K, WDR3, UMPS, NOB1, MATR3, NEUROD4, THAP1, CEBPZ, MOCS3, FUNDC2, AATF, METTL13, TXNDC9, SERPINH1, ADAMTS19, SLA, ZPR1, PSMA7, NUP155, B3GAT2, COPS3, NPTX2, NEDD1, MMADHC, OSTC, VBP1, PRORP, TEFM, PNO1, STOML1, TMED9, NUP37, TPT1, AP3M1, C1QBP, KLHDC4, KIF11, COG5, H2AX, CLTA, DAB1, PRKD3, LRRC59, KNTC1, CRYBG3, CIAPIN1, BHMT, ANTKMT, MGARP, MEX3B, ID2, PFDN4, ERP29, EN2, UBALD2, PPP1R14C, CEP152, KCNH5, ARHGAP18, SDHC, NDUFS6, CCDC86, TRNAU1AP, MIER3, MRPL39, TMEM14C, FEZF2, RBM28, GINS2, TESPA1, MRPS5, RNF26, VIRMA, CCT2, MFAP1, SDR42E1, WDCP, CISD1, TRMT6, DLD, AARSD1, DDX1, SGCG, TMX1, ZFP37, CNR1, KRT7, PLPPR1, SLCO4A1, CENPF, CBX5, SPC25, CRELD2, SLC25A3, PSMD9, NDUFA6, SMC3, MASP1, HIKESHI, MCM8, CLIC6, SERF2, ZNF787, ITGB1BP1, DPYSL3, MCM2, PLK4, NDC80, CCDC167, TFAP2C, VRK2, TAF8, XPR1, ADCYAP1, COX7A2L, RPA1, PIP5K1B, CLMP, NDUFA8, GTF3A, NEIL3, SLC6A2, PIGK, NUDT5, NAA38, CNIH4, CSE1L, PPP2R2B, WDR12, SMC2, PYM1, CHCHD4, SPOUT1, DNAJB5, LMO1, EIF2B1, TOP2A, SEC11C, XAF1, RARS1, MTHFD1, POU3F1, PPIE, TIPIN, CLSTN1, G3BP1, ITGA4, LYRM1, NUFIP1, TCP1, RPS14, DERA, RAI14, TMX2, EIF2D, IARS1, WDR72, TAF13, EME2, DMRTA2, SLBP, TIGAR, PIGN, MCM4, BLM, WDR75, SUMO1, TXNL4A, CDK6, ASRGL1, RSPO3, ABCF1, MRPL27, XRCC5, DIS3, RGS22, AEN, PCLAF, COPZ1, MRPL15, IPO8, ABL2, MCM5, SSTR3, DCUN1D1, EIF3H, HAGH, FEN1, GPR27, RANBP1, CSTF1, NCBP1, AGFG1, CD28, EED, WDR83OS, RACK1, POLR1B, SERINC2, SHCBP1, TOMM70, ORC6, STRBP, TPR, UBA2, DTNB, RAB5IF, PPFIBP2, SHMT2, PRPF4, CWC27, FNTA, RPL34, TAMALIN, SNX33, ATP5PO, TDRD10, BUB1B, GAS2, CLNS1A, MSH6, DARS1, CLVS1, HAUS6, RNF8, ZW10, MRPS27, RPS3, NEK9, GTF2E1, OTOG, TYW2, DERL1, NECTIN3, TAF10, NQO2, IDH1, AK2, NDUFAF4, RPS19, NELL2, UBE3D, NAA60, TK1, PPP2R1B, PPIB, DHX9, RAD51, MCM3, TRAF2, MIS18BP1, CRCP, CWC22, SMARCE1, PA2G4, MPST, SNAPC3, JSRP1, TRMT61A, PSMD13, RFC3, HMGCR, PTH1R, USP16, PUS3, PTDSS1, NDUFS1, DUOX2, MRPL21, NAXD, PSMB3, GOT2, HNRNPF, FBXW7, CCT4, CNOT11, CHURC1, IFITM2, LMAN2, LRGUK, ANGEL2, FOCAD, GEN1, REXO2, RANBP6, NCOA4, CHRNB4, SIAH3, NME2, ATP5MJ, TRIP4, SSR3, PSMB1, POLE4, DHX15, POLR1F, PRMT6, CTBP2, RPN2, TIMM23, NDUFAF1, ATOX1, MRPL54, TMEM11, ADAM17, CKAP2L, KNL1, PSMD1, TRA2A, API5, POLR2B, EXOC1L, KCNQ3, ZSWIM5, TMEM70, NXT2, DOK6, KCNC2, AQP1, GATAD2A, POLR3A, RACGAP1, RPL11, TES, RWDD4, CCT5, NSDHL, GLRX5, DEPDC7, DPH3, NTF3, TNFSF10, ZSCAN2, CCDC124, GINS3, ERGIC3, PAK2, HBS1L, PSMD6, IER5, DMAP1, GZF1, RND2, UBB, TTI1, NDUFB4, NDUFS4, QTRT2, SPATA1, DPM3, GPD1, PEX16, RFC4, DKC1, TXNRD1, IBTK, UHRF1, PAFAH1B3, MID1, HLA-DQA2, USP1, MRPL18, NIT1, DISP1, TMEM160, TTC5, ABCE1, LSM4, H2BC21, ATP5F1B, UTP4, PSMA6, TTF2, POLR3B, TSTD2, THEM6, PLAA, UTP11, MMS22L, RPS25, FBXL5, SAAL1, CCDC66, FTSJ3, RPS5, METTL14, RFK, PRSS23, NANS, E2F1, EBNA1BP2, ALG5, ASF1B, TAF15, CPS1, COPB1, CALM1, SAYSD1, MMUT, CPSF2, SYT4

Column: 42003_2026_10802_MOESM9_ESM.xlsx-tsISVZ_e37vse42_results-Unnamed_11
Genes (928): GLDN, CLDN23, PURB, LINGO1, SGSM2, TRPC4, KCNN4, CHPT1, TMPRSS5, MYRF, ABCD4, MYLK3, NCMAP, OGN, SERPINB8, HHEX, RBM22, GPM6B, TMEM51, GLRB, NRSN2, AGPAT3, DAAM1, PTPRC, BTG1, WWTR1, SNTG1, ZNF37A, LNX1, RTL10, RGS16, SLC6A11, ACSS1, CIMIP2B, PLEKHH3, PLEKHG3, FMO1, SLC15A2, TIGIT, GNAT1, SOX9, AQP4, LUC7L3, PAMR1, GBGT1, CAMK2A, AKAP12, TIA1, AXIN2, DLC1, ARHGEF17, CPNE5, CACHD1, DNAI2, PLCB4, NEBL, PPP2R2C, PRSS55, EEF2K, HRH3, VLDLR, ARHGAP29, GFRA2, TSPAN33, AXDND1, GRIK2, PLD1, ARHGAP25, CTHRC1, KCNQ4, LFNG, NPL, RAMP1, CPQ, SFI1, LPL, PCDH1, TIAL1, KANK1, SEC14L2, CCN1, RNF112, ABLIM3, MAOA, TTYH1, SRPK3, STX11, ABCG1, TRIT1, BCAS1, CNP, NFE2L2, UBA1, ATP10B, LCP2, METTL27, NPTXR, IL4R, LRRC46, TNFRSF1B, SLC44A3, CAVIN2, SPI1, ZBBX, FAM184A, EYA4, VEGFA, SNED1, SLX4IP, UNC93B1, PPP1R12B, CYTH4, ARHGEF5, SPATA6, PURA, ACSM1, TLE2, B3GAT1, ACTN1, SLC2A3, HEY1, SNAP91, SCG2, SLC7A2, RPH3AL, AP5Z1, USP2, YPEL4, ALDH9A1, FAM167A, LPAR3, ABCA5, PEA15, F3, RANBP3L, NR3C1, PDE7B, SGCD, PRR5L, ITGB5, FAM13A, NTSR2, LIMS2, ARHGAP42, SLC20A2, TSC22D2, SPTBN5, NTRK2, RFWD3, UNC5C, SUSD4, WIPF1, STAT5B, RASA2, ADAMTS9, UGT8, CPNE2, SLC39A12, MTARC2, ERRFI1, NMBR, CFAP210, PEF1, FRAS1, MAP1A, GRIN2C, ADRA1A, KCNJ12, PRG4, MSI2, SPON1, EMID1, WDR26, ACOX1, APH1B, ARHGAP24, B4GALNT1, TMEM130, KANK2, ECRG4, PHKA1, ADHFE1, LSM11, SLC16A12, SEL1L3, ASTN1, SLC9A9, RAI2, DDX17, S1PR3, PDLIM5, TCP11L1, HSPB8, SRSF11, TGIF1, SLC26A11, TM6SF1, SEMA6C, BCAN, SRGAP2, PYGL, SCN8A, CERS1, RNF217, ANXA5, VCAM1, PTPRE, U2SURP, LANCL3, CSPG5, SUMF2, GALNT15, CST3, DIAPH2, METAP1D, SCD, IGSF6, PCDH9, CD9, EPHA2, SALL1, TCHH, PINK1, PPCS, LUZP2, MAP3K7CL, DAW1, KAT2B, PON3, RIPOR3, RUBCNL, HYDIN, FHAD1, SLC4A3, COL5A1, VDR, GPR137B, SPOCK2, UST, ANGPTL2, AKNA, LRRFIP2, OPTC, TNIK, TLE7, KLHDC9, CTC1, TANC2, SLC10A1, COL9A1, SLIT1, MPP2, MYO6, SLC17A5, GMPR, RAPGEFL1, C1RL, SNX32, ASAP1, ABCC8, ADORA2B, MEMO1, RGCC, RSPH4A, ATOSB, SDK2, DIPK1A, SPEF1, ZCCHC24, GNAO1, BEST1, MBOAT2, ENTPD3, NHERF1, DBX2, SEC16B, SSPN, SMAP2, RBM5, AOPEP, MAT2A, CCDC159, PDGFRA, TRIM71, RPE65, SELENOM, HPSE, PCDHA1, CA8, ANKUB1, ACTA1, DSCAM, KCNN2, FCGR1A, REPS2, SLC44A1, MEF2A, ZBTB20, GALNT18, LYSMD2, BTRC, ABHD3, ARRB1, KNDC1, PEX5L, IL17RB, TMEM272, CFAP46, PLPP3, ZNF704, LACC1, FBN3, CMTM5, DOCK5, TNS2, DUSP26, ZMYM6, CATSPERG, EZH1, PLXDC1, PER3, SPATA20, IL2RA, RUNDC1, SRL, RFX4, SALL2, GABRB2, PTPRD, CDC14B, DSP, CXXC5, CD84, ITGB4, FOXJ1, DPF3, FAHD2A, CTSD, ITGA2B, CNMD, CERS4, HEXD, TRPC7, COL14A1, SLC43A2, BMP7, RASAL1, GPATCH8, SLC1A2, ASCL5, PCDH15, ESPN, TINF2, SEMA4F, MERTK, ZNF385A, PDGFB, CA11, PSAP, LRP2, CIMAP3, CD47, NR3C2, ZNF474, LRP1B, KBTBD12, TEX14, ZDHHC1, CAMK2D, FBXO2, CFAP74, MBD1, ID4, ACSL6, ADAMTS10, NRG2, RARG, SIAH2, VAMP5, ADAM22, SHROOM2, TOMM40, GSTT1, HPD, PAFAH2, NAT16, CD55, DEPP1, GYG1, CHN1, PARP8, CITED4, PLP1, AKNAD1, SETD5, PTPN14, GPR83, BLNK, TSC22D4, FLNC, EEIG1, SLC41A1, ZBTB7C, DHRS3, GRAMD1B, ZDHHC9, HELZ, TXNIP, CTNND1, FNBP4, SLC25A18, PADI2, SDC4, GMPR2, STK38, VGF, ENKUR, FGF1, PAPSS2, DNAI4, RAB31, FAM43B, CCDC180, DNAJB2, MILR1, TINAGL1, MAPK4, GPR75, SYTL2, GLUL, TPPP, BCO1, RAP1GAP2, NKX2-2, ITGAL, SIK2, CFAP73, PPP1R3B, LRRC27, ANKDD1A, MAGEL2, SLC8B1, CEP131, MTSS1, KLF2, ANKS6, PRR32, VEPH1, ADORA3, EPN3, KCTD9, COLEC12, CDC42EP1, KCNC4, ADGRD1, GLB1L, TIMD4, CSMD1, CHKA, LAMP5, CABCOCO1, PPP1R16B, PFKP, TCEAL3, PRPF39, DTNA, ECM2, PPM1H, CLU, PPIL3, CCNL1, PARVG, URI1, SCN9A, AURKAIP1, FZD4, PXMP4, FAM228B, KCNT1, TMEM132C, TNFRSF17, AQP11, NID1, PPARGC1A, PDE1B, ZBTB16, CACNA1D, BCL6B, HSPB6, MINDY2, GUSB, BCORL1, CR1, MSRB2, GLIS3, PLSCR1, SLC29A2, TPPP3, CCDC62, ZNF385D, GABRB3, SLC2A1, RIMKLB, TRMT9B, UNC13C, SOX10, BRIX1, DLGAP4, COL12A1, PLAAT3, CCSAP, MPV17L, ATP1A2, TMIE, CFAP65, DDX4, NYNRIN, ARHGAP26, CMPK2, ANKFY1, P3H3, KCNJ10, GABBR1, EPB41L4B, BAIAP3, CAT, CACNB1, DLGAP2, ACCSL, DDIT4, CFAP69, BRINP2, ACYP2, ZNF512, MMD2, SORCS3, KCNIP2, APBB1IP, SLCO5A1, PC, ECE2, NDRG2, SF3B1, KCNA2, HAVCR2, TNR, CYP46A1, PRRT4, IGFBP3, SLCO2B1, ADAM23, ROR2, PPIP5K2, RINL, IFT25, PLCH2, ITGB3BP, RABL2A, TRIM66, CUBN, CNTNAP1, AMIGO2, DDIT3, CASZ1, ITM2C, GCA, PLAT, CPEB3, ZFC3H1, SNX10, PIK3IP1, SPAG6, ENDOD1, PATJ, ATP10A, FHOD1, KCNB1, WIPI1, BCL3, EPAS1, FAM124A, NOS1, C1QL2, CASKIN1, DCN, STXBP5, STK33, SLC34A2, TRIM62, SAXO4, KLF10, H6PD, CFAP91, PBX4, KIFC2, SLC24A4, GGT7, ESR2, ROR1, DLEC1, ERVW-1, SPIN2A, HTRA1, RGS8, ADRA2A, HGF, ADAMTS1, SPTBN1, CARMIL1, GRIP2, DOCK2, CHST11, TSSK3, AKAP7, CHODL, INHA, KLF7, CD109, DNAAF1, NKD1, ZHX2, ENTREP1, CCDC24, CCNO, ADRB2, SOX13, RANBP17, FBN1, BEX5, FXYD1, GPRC5C, ACER2, GPAM, MGLL, ANO4, FBLIM1, BIN2, ADPRH, CENATAC, CHDH, CFAP100, FBN2, GDPD2, CRY2, UBXN7, CACNA1C, MAMLD1, PLEK, EGFR, PKD1L3, GPR176, MBNL2, TMBIM1, PTPRT, CCDC136, SMOX, ARSB, CEP95, ALDH1L1, PTN, SLC25A42, TASP1, SV2B, SAT1, TRHDE, CACNA1G, SMPD1, WDFY2, ABCA9, KLHL33, BLCAP, CAMKK2, CLEC12A, JADE2, CSPG4, TIMP3, CASTOR1, DRP2, SPATA24, MDM4, PHYKPL, GRAMD2B, RCOR3, AP1G2, STAC, SEZ6L, ELFN2, GRIA2, IL6R, RGS11, NFKBID, CLCN5, AEBP1, ME1, HEPACAM, ACBD5, CXCR5, ADD3, DUSP11, CFAP43, LRRC9, FOXO1, EFNB2, RASSF5, NT5E, NUDT10, RIPPLY2, FBXW10, CRTAC1, NR1D1, SIPA1L1, NTM, CACNG4, RFX7, TPP1, LRRC40, ATP13A4, TLR4, POLM, PRKCD, NOL4, NMRK1, RASSF4, EVI2A, ARRDC4, NLRP1, LSAMP, SPARC, MAML2, RNF32, NHS, ELP1, TP73, FRMPD4, HAPLN1, MAP9, ARHGAP36, CFAP119, RYR3, BAZ2A, ELAPOR2, PCDH20, PRKAG2, PFKFB3, CLDN12, CAPRIN2, NACC2, VWA3A, SLC30A10, FADS1, PRODH, SPAG17, TTLL8, GARNL3, SLC6A1, RRAGD, SEMA4A, COL5A3, MAVS, DKK3, FRMPD3, PSD2, ADAM11, PCSK1, ASPNAT, WDFY3, PDE8B, SASH1, ZKSCAN3, ATP1B2, MAGEB4, SLC4A9, MAL, ANKZF1, SIRPA, CYP1B1, PLOD3, BCL2, BAALC, PPP2R5A, ZNF470, SLC9A5, COMMD3, COL22A1, CFAP45, PIK3C2B, SCD5, CSNK1G1, CHI3L1, ARHGEF9, SLC2A13, LRRC31, PTPRN, PLA2G12A, MTCL1, RGS17, RSRP1, ARSL, PLSCR4, KHDC4, CX3CR1, TSR2, TTLL7, CD83, ZMAT1, EPB41L1, EFCAB5, BRD8, UNC13B, ELOVL2, PDGFRB, ARSG, LGI4, NAV3, PRUNE2, CEP164, RASGRP1, DOCK9, CPLX2, S1PR1, KSR2, CSGALNACT1, NRP2, UNC5B, CHD7, EGR1, RIMS4, MFAP4, STK32C, RECK, CATSPERT, SULF1, SLC16A6, CARMIL2, BTG4, KIF6, SLC4A7, N4BP1, GSN, YDJC, KLF9, ACAT1, LRRC18, OGT, TMT1B, HBEGF, AHNAK, SF3B2, NPR2, SLC4A4, STOX2, CX3CL1, TRIL, MRC2, TRIM7, STARD13, EFEMP1, DLG3, NECAP2, BSCL2, C1QA, PYGM, SV2C, RORA, CACNA1E, PRRC2C, NAAA, GJA1, PDXK, RGS10, PRRX1, NLN, PLPPR4, PF4, CHRM1, INTS6L, USP45, PITPNM3, ZBTB7B, CYP27A1, MS4A4A, SRSF5, CAPN6, PPP1R3E, PREX2, GDA, HTR3A, DRAP1, CFAP221, CHADL, IGFBP5, ARHGAP12, CHST2, HEBP1, DGLUCY, B3GALT5, HR, GAD1, GRM3, RPGR, FNDC9, PAQR8, CRPPA, SDR42E2, GABRA4, CES1, BHLHE40, MICAL2, FA2H, RGS9, GFAP, SPRN, DOC2A, RIMS2, AQP9, SDCBP2, SULF2, PMP22, GDPD5, SLC24A5, NQO1, PPFIA4, GLUD1, RARS2, CLDN11, IQCE, EFCAB7, HIF3A

Column: 42003_2026_10802_MOESM9_ESM.xlsx-tsOSVZ_e28vse37_results-Unnamed_1
Genes (766): ZBTB33, PIM3, NAT16, PTPN1, FSCN1, MYCN, STK38, CDC42EP4, COL9A2, RCN2, PIK3R3, IGF2BP2, HECW1, SYT6, PPT2, GSTM1, SIPA1L2, NEUROD1, TRAFD1, ATG13, SEC24B, ACCSL, IGF2BP3, CEP128, ANKRD39, LRRC20, PPM1B, NXPH4, LGALS3, TECR, ZNF74, ZCCHC2, SMC6, SBNO1, ASAP2, ZNF664, ANP32B, HSPH1, SLC25A48, SLX9, OTUD4, MEX3A, METTL27, CD101, AGO1, SPINDOC, LATS2, SENP2, MCM5, SERAC1, TSPAN17, PRKX, FOXO6, AKIRIN2, UBTF, SLC37A4, MORN4, LY6E, MEST, DLG5, HECA, EIF1AD, ARL4D, LIG3, TRIP10, CRLF3, ING1, ZNF646, SOCS7, ETNK1, POLE, HDAC2, MLYCD, OSBP, BMF, TENT4B, PTPN14, DNLZ, PDCD6IP, PABIR2, IGF2BP1, SATB1, SRSF7, SCRT1, RHBDL3, OPN3, SSTR3, VARS1, DMRTA2, EOMES, RAB8B, CELSR1, ASPSCR1, CSRNP2, BCL11A, P2RX1, EEF2, TGIF1, ANKRD6, MACROH2A2, PHLDB1, GRSF1, DHPS, PUM1, CDC34, ANKRD44, B3GNT5, PATL1, RCOR2, SRC, PLAG1, CECR2, KPTN, CNTLN, EIF4A3, TRA2A, GJC1, HUNK, CBY1, PI4KB, FEZF2, ASRGL1, UBE2R2, TOR1AIP2, CTTNBP2, SMIM13, TCERG1, STK35, CBFB, AKAP8, ZSWIM4, PSRC1, ELOB, RND2, TP53BP2, NF2, SPHKAP, LUC7L2, EPB41L3, HEATR1, SRRM4, PLXND1, CDR2L, SMO, SRA1, SLC29A4, ALKBH5, EMX1, RBM15, DDIT4, SCD, FARS2, TMCC2, MED27, PCID2, MMP14, WARS2, DDIT3, THOC3, CCDC158, HMG20B, EFS, FASTKD5, WIZ, LIPG, EPHA7, INPPL1, SLC45A3, SORBS2, FKBP4, COPE, ADGRG1, ARMH4, EZR, CA14, PODXL2, GPAT4, MXD1, OSBPL5, MXD4, FOXP4, CACFD1, IRF2BP2, VASP, DMAC2, MTFMT, TAF4B, CHRDL1, ALKBH3, LRRC42, PGAP1, PELI2, PBRM1, ZNF34, PREX1, SNRNP40, ATP11B, UBE2S, NES, WDR45B, KDM1A, BAG6, INTS6L, NFIA, EPHB4, SNRPB, RCC1, FOXN3, PARP4, CHD7, PAK5, MASP1, OTX1, ITGA4, EIF3A, EXT2, COPS7B, BRPF3, LDB1, POLG, MKRN2, RAB11FIP3, RAD18, ABCC4, RCC2, PSPC1, GPSM2, ELAVL4, ANKRD27, PKHD1L1, CDK5R1, AP3M2, HOOK1, BOC, CORO1A, SPG21, MED24, ZNF703, ELOVL6, SHISA4, SCRT2, PPP4R1, HNRNPAB, GRIA3, DCAF11, QPCTL, ZNF76, RHNO1, MLIP, DBF4, HTRA3, IMPA2, CHFR, TBC1D10B, SHARPIN, ADRB2, MSL1, TADA2B, VASH1, MTRR, SPTBN2, SLC38A2, LRCH1, CDC25A, ROBO1, DENND5B, CCDC15, EFNB1, SLC25A29, DAB2, NCSTN, ABT1, GADD45A, KLC4, CALM1, KCNN1, ACTG1, DNAH9, TRUB2, NRN1, KHDC4, HDAC5, CILK1, TACC3, TXN, PXYLP1, TSPAN2, ALDH16A1, GCDH, UBE2Q1, JARID2, TOB1, AJUBA, FAM117A, NOCT, HEXD, CHST10, LZTS1, CCND1, EAF1, EPB41L5, PMEPA1, PANK1, SLTM, LCOR, CHKA, PIAS4, EHMT1, HNRNPDL, ILKAP, CLIC4, STAU1, VAT1, DFFA, MTMR12, UBE2H, SRSF4, YTHDF2, OTOG, PPP6R2, CCSER1, TNRC6A, CHORDC1, HMGA1, RAF1, SHB, CTBP2, TMEFF1, BANP, DBN1, PHF21B, NXPE3, KDM2A, PHC2, LRGUK, NOL4, COL24A1, AKAP8L, NOS1AP, KCTD10, ITPRIP, PLVAP, EP300, ARNT2, TALDO1, BAZ2A, LIMK1, ADAMTS7, TAF10, ZNF423, MRPL4, SERINC5, CENPW, RASGEF1B, VANGL2, NFIL3, CHD2, SEMA6D, REST, ADAM19, TMEM178A, PTK2, KLHL7, FRMD5, LRBA, RAI14, ZBTB40, MYPOP, UBE2G1, ENOX1, BUD23, MTMR7, SUSD6, ZXDC, MDGA1, NELFA, ISG20L2, BCL11B, SLK, RBPJ, PRDX2, PNRC1, UVRAG, MYBL1, CRKL, EML3, HOXD4, STC1, NUP93, SESN3, NOC4L, LBH, UBAP2, FIBP, GARS1, POP1, PCGF2, PDCD11, ASAP1, PPP4C, UHRF1, UCK2, TTL, ITFG2, GNB2, KCNH8, NR1D1, CTNND1, BRD2, SEPTIN6, CILP, ZFP64, MFNG, DDX39B, DENND1B, TENT4A, ZKSCAN7, TMEM164, ANKRD13A, EDEM3, APEX2, UBQLN2, ZBTB39, DCAKD, UBP1, IDH2, EIF4EBP2, CCDC88C, DHCR24, BRCA1, ARID3A, RBM6, TTYH3, UBE2I, TLE3, EIF2B3, DHX34, HSPA5, NT5DC2, DGKH, VPS72, IER5, GRHL1, SKIDA1, MYB, TTLL4, BAIAP2, ISLR2, FOXK2, FHL2, POLR2E, WDR55, NINL, GTF2I, DDX17, CITED1, RNF122, RNPEP, SMARCA5, TXNIP, EDEM2, MCL1, FYB1, SEPHS1, MCUR1, P4HA3, MCM3AP, NKX2-3, NIN, TOP1, ADAMTS3, FGGY, SH3BGRL2, GPT2, ASXL2, VPS16, ZNF48, GPC2, NDUFB10, SIPA1L1, HDLBP, FZD2, PFAS, SMAD1, NAA40, IGFBPL1, TRAF4, PLAA, PDE1C, INTS6, BMI1, FBXL14, CCDC77, TSEN54, LRP8, SOX5, AXIN2, SLC20A1, C1orf56, MMS19, ZCCHC3, USP39, PDIA4, NOA1, RBP1, HPS4, TET3, CEP72, ZNF574, LGALS4, RUFY2, BCL7A, INHBB, VPS45, SAP30, GTF3C1, UGDH, IQGAP3, KLF13, BAG3, ATXN7, GPATCH8, CHD1, TSC22D2, MYO1B, RALGAPB, XBP1, XPO5, RCOR1, SHISA2, INSIG2, TBR1, ACTB, MYT1, MBD6, TRIM24, LMNB1, PAQR3, ZFAND3, NLRC5, STK38L, SLCO5A1, RAN, ANKEF1, IGDCC3, TRIP13, ACAT2, MEGF9, TRABD, CHSY1, DNAJB1, HINFP, PSIP1, BRD1, SCYL1, DRC8, CDO1, DNMT3B, SYTL3, FKBP5, SLITRK1, RGMB, RBBP6, LYPLA1, PIP4K2A, AKT1, MPDZ, ATPSCKMT, KDM5B, DCAF12, BTG2, GIT2, NOP56, SAV1, GTPBP1, ELL2, NUP214, KLHL24, MTHFD1L, BCKDHB, MRPL28, MSL3, GALNT14, DESI1, CNOT6, SLC39A11, EHMT2, KCNQ3, KCTD20, KMT5A, GALC, TGFB3, AHSP, PSMD11, ZCCHC8, CTH, LIX1, CABP7, CDON, RTN4RL2, SLC66A1, SULT1A1, NAB1, TMEM256, MOSPD1, MMD, BMP1, PROSER1, ZNF573, RRP9, N4BP1, MYBL2, PRR14, PHC1, ZNFX1, CRAMP1, MSH2, ARAF, KCTD15, H2BC21, PRDM15, PLCE1, HES6, BABAM1, PET100, SSTR2, MED12, TLNRD1, PTK7, MTMR4, ALG6, IL17RD, MSI1, ELAVL1, TRIM45, AKAP17A, RPAP1, PRKD2, UBXN7, NEUROD6, CDV3, CREM, IRAK1, KDM5A, DMRT3, PPP1R14B, PHB2, SLC7A6, EPB41, DTX2, CASC3, EXTL3, PRDM8, RBM27, ANKS1A, COMMD3, REPS1, ZBTB2, EZH2, FST, TRIB1, PAXIP1, CORO2B, SMAD9, SMARCA4, KLC2, DOT1L, TIGAR, IER5L, NAE1, IVD, FAM178B, LHX2, POC1B, PLEKHA8, HNRNPA0, NFIB, LARP1B, WDR26, TMEM131, SMOX, TMEM170A, ALDH4A1, PWWP2A, FAM222B, TP53INP1, AHCYL1, CDK4, PTX3, NCAN, PHF8, BICD1, TMC5, CENPV, CEP68, TSKU, SPIDR, YTHDF1, TAMALIN, TADA3, MAU2, LRWD1, PALLD, ZFYVE1, KDM3A, MYH10, NATD1, FYN, DNAJC1, ST18, SKIL, PIWIL3, HYOU1, SYNJ2BP, GSDMD, STON2, SPATS2, UPF3B, NAPA, RHOBTB3, PISD, CTR9, EYA3, PIMREG, TPK1, DEDD2, GATAD2A, GADD45GIP1, SNRPA, XKR7, RP2, ST6GALNAC3, ADCYAP1, ZSCAN20, NHLH1, MAPK7, L1CAM, ADGRA3, CALR, GTF2IRD1, BAZ1A, INTS10, PAX7, ACLY, TOP3A, VIM, CALCOCO1, ELAPOR1, TRAF7, CCDC188, NOP14, DSP, PPIP5K2, CBX2, SORT1, USP10, NCAPG2, KAT6A, RBM42, BMPR1A, DMRTA1, SERP1, CACHD1, SFSWAP, PPM1F, MINDY1
